Source: Rummagene, which extracts columns of genes from supplementary tables. Genes are given as human symbols even where the study used another organism, and not in the table's order.

Genes (29): ARHGDIB, CDH1, CDH2, CDKN2A, COL1A1, COL4A1, COL4A2, DCT, DSP, EPCAM, FN1, GPNMB, IFITM1, KRT18, KRT19, KRT8, LCP1, MCAM, MIA, MITF, MT2A, S100A2, SPINT2, TIMP2, TIMP3, TPM1, TYR, TYRP1, VIM
Column: 1471-2105-4-59.nxml--Genes
Caption: that were identified using CIA on each of the axes is given in Table **2**  Selection of genes identified using CIACOL1A1COL4A1COL4A2TPM1VIMFN1TGFβCDH2MT2ACDH1SPINT2KRT8KRT18KRT19DSPS100A2TACSTD1CDKN2AARHGDIBLCP1IFITM1MITFTYRDCTTYRP1RAB7MIAMCAMMAGE 3MAGE 12GPNMBTIMP2TIMP3

Paper: PMC317282
